Paper: PMC13249093
Gene lists read by software from the paper's tables and supplementary files (Rummagene). Names were converted to human gene symbols, whatever the organism studied; row order is not kept.

Column: v1.xml-Table_2-HGNC
Genes (9): BAK1 CPSF1 IMPDH2 KCTD10 MYC NCAPD2 RBM19 SBDS TCF3
